Paper: PMC4189592
Gene lists read by software from the paper's tables and supplementary files (Rummagene). Names were converted to human gene symbols, whatever the organism studied; row order is not kept.

Column: 13059_2014_436_MOESM1_ESM.xlsx-Table_S1-Unnamed_1
Genes (631): NOXRED1, TEF, ACTN3, KBTBD2, PABPC3, ZNF486, OTOGL, NTRK1, PHACTR3, BRINP3, TEKT5, PKD1L3, CDK15, ACACB, WDR48, PDE4D, USP13, KLHDC7A, RXFP2, THBS2, GATAD2A, SH3BP5L, PROCA1, PDGFD, SEC14L5, TTLL10, RAVER1, RFX5, RHBDL2, COL12A1, MUC5AC, TPH2, ZNF551, MUC19, DIAPH1, EDC4, LCP2, NAV1, PPP2R2C, CHN1, CTCF, NRXN2, HECTD4, URGCP, MTMR6, SPATA17, MYOZ2, NARF, SYNGR1, FBLN2, FYB1, TAS1R2, TGM1, TLE3, PRDM1, SHROOM2, RGMB, B3GNT3, TXLNG, ADAP1, AGRN, HTR3C, NLRP9, SS18L1, COL6A5, LRTOMT, MYO15A, SRI, NCSTN, KCNH8, EME2, LCA5L, BNIP2, MLH3, TNFRSF10D, CACNA1E, FUT9, PARP1, LRTM1, HTR3E, DEFB118, DNAJC22, TRMT1L, RPL22, PCDHGA11, AP3M2, SYNE1, CNGA2, FXR2, EXD3, HIRA, CCDC116, URB2, SEL1L3, ZNF480, IYD, ZNF804B, GJA4, POU2F2, SQSTM1, CFAP161, PRR22, CLXN, TRIM66, DPP6, AMOT, GOLGB1, HMCN1, MROH2B, DNAH8, EMILIN1, MYB, ADRA2A, ASTN2, MUC22, BAP1, PITPNM3, CROT, SLC15A1, CDH20, DBH, CGREF1, OR4K14, P2RX2, POLR3B, TRIM50, CSMD1, PSAP, TSPAN18, LRRIQ4, ARHGAP45, VPS13B, ZFHX2, HNF1A, CCDC190, ORC1, COL5A1, IRS1, DOK3, PDE2A, CDH11, NPSR1, FMN1, OTOG, COIL, RAB37, PIGQ, PRKX, TPRN, C16orf96, TEX29, GPR37, RBM33, RIMBP2, OSBP2, TTYH1, SLC6A17, PDE10A, SLC27A6, COL1A1, WDR37, ZCCHC2, MMP16, HELQ, NOTCH4, SCTR, PIEZO2, SDK1, ZZEF1, SULF2, PNMA2, SPEG, OAS3, SLC12A1, CLDN3, SLC11A2, TRERF1, SEPHS1, MYH2, ARHGEF11, C11orf16, ZNF208, BTG3, DPH5, DENND5A, SHANK2, ECEL1, ARK2N, RPL6, CCDC63, CDHR2, GAB4, CPXM2, FZD10, CEACAM21, COLEC11, MUC16, SESN2, MLLT10, ITIH4, VIP, SYDE2, ZNF257, PDE6C, EPOR, LYLDT1, CD101, BAIAP2L1, DHX30, IL17RA, BLM, LCT, TECTA, PTPRK, ANKRD31, POU4F2, ROBO2, PACC1, RNF220, SEMA4C, ZNF469, PCDHA6, ZMYM3, BEST2, HJURP, RSPO4, OBSCN, MNMIP1, HCFC2, WDR36, DHRS12, OR2T4, PLXND1, HCN1, DCUN1D4, USP37, NDRG2, ALB, ACTB, PCDH15, HOXB1, ARHGEF38, MC4R, AHNAK2, TDRD12, DLG2, PHLPP2, BTRC, TECRL, KIFBP, CTTNBP2, CACNA1H, SOCS5, OR4S1, COL4A4, ZNF99, ABCB5, GREB1L, FNDC9, EPHA6, BPIFB6, OCA2, HSPA12A, PCDHA11, TRIOBP, FPGT, LIMK2, RBPJL, DOCK3, TMEM63A, GRIN2A, CAPN7, CYP27A1, ADCY5, IHO1, APOB, CSPP1, PDZD8, CCDC178, MET, NPTN, DDX52, SIPA1L3, MDGA1, OXR1, UPRT, ADCYAP1R1, SHC3, CKM, RTL1, EP400, C20orf141, NELL1, NRXN3, COL6A1, CNTNAP1, KCND1, LCE2B, ERICH3, MAGIX, RALGAPA2, LMTK2, SQLE, OTULIN, TINF2, DSPP, CNTN6, ITPR3, OR52E2, ACSL4, MYCBP2, FMOD, H4C5, CFAP65, FBXO21, SLC35F2, OR5M9, EPHA7, PWWP3B, DNAH12, CSPG5, DCXR, MOAP1, IL1RAPL2, TACC2, VIRMA, TIPRL, TFAP2D, SLFN14, PCLO, DNAJC27, TBC1D7, LAMTOR3, ITGA2B, DNAI7, LHFPL5, SLC9A4, OR4X2, DOCK2, KLHL12, TANC1, CNOT1, RBM44, TCEA2, PIP4P2, FAXC, ADGRV1, RASAL1, SLC25A39, KHDRBS2, LRRC75B, SLC37A1, DPY19L1, MTX1, NEBL, KCNH7, DPP10, TP53, STOML3, NFASC, TRPM4, LAMA2, CSMD3, CEP170B, TMEM132D, ZDHHC1, KLHL30, ZNF85, CCDC88C, KRTAP4-7, ZNF165, SOCS7, FAM135A, WBP1, BEST3, ANK2, FREM1, EFEMP1, DGKH, TDRD10, BCOR, WDR3, GCFC2, ZHX3, WASL, DRC10, OR5D18, HYDIN, PZP, SERPINC1, C12orf56, GALNT14, RPL9, TGM7, ABCC2, SH2D7, PLEKHS1, FRAS1, PLCB2, FAR2, PCDHGA6, SNAP91, CIITA, RBBP8NL, OTULINL, CIAO3, GTPBP2, GHR, DCAF4L2, ASIC4, TTN, LAMA1, COBL, WDR87, VPS37D, USP9X, CRB2, SLC5A10, KIF9, CTNNB1, GPR50, PER3, FST, PHLPP1, KMT5C, CDHR4, CAMSAP2, DHCR7, FN1, OBI1, ANK3, CEP162, FHOD3, ZFPM2, ODF2, SEC14L4, RPA1, ITPR1, GLRA1, LILRA2, THSD7B, H4C4, CCDC73, ISCA1, PIGH, KANK2, COL15A1, COL11A1, FHDC1, EVC2, PTER, GOLGA6L2, SCIN, FLG2, FOLR3, SPA17, RIGI, UNC79, DCBLD1, OS9, CFAP47, CHRNB3, KCNIP3, CYP3A4, STRN4, SLC35G2, WBP11, TNN, ZNF660, GRM8, SAP30L, PCF11, GDF5, ADAMTSL3, SLC22A1, CFTR, NDUFB7, AXIN1, CCDC54, INTS5, HSPA9, ZNF462, PNPLA1, LRP1, ACOD1, ANKRD17, GRIK2, ZC3H4, SPEN, ARRDC2, SLC17A6, PTEN, MCM10, NES, NDST4, OPRM1, QPCTL, INPPL1, ABCG4, FNBP4, GIT1, DMRT2, ACCS, MGAT1, ZCCHC14, SPATA2L, NEURL1, RNF216, CCNL2, SHCBP1L, CDKN1C, CDC42BPB, KIAA0408, NSD1, ICE1, MFSD1, DEF8, PYDC1, UBE4A, OR6C74, PRR11, FBXO11, CCDC150, B4GALNT4, ZNF730, CWC27, ELMOD1, ADGRB3, GCNT7, RAI1, OPHN1, OR5B12, DEF6, KANK3, RAP1B, COX6C, HDLBP, FIGN, MACC1, TGM3, TEAD4, CLCN2, BMPER, LHX3, NTSR1, MYH7B, TFEB, OR2F1, KPRP, MACF1, F13A1, CPNE8, PDIA2, ATP8B1, ADGRE1, ADGRA3, TNIP3, SCN1A, PCDHGB5, ZNF251, POU6F2, UNC5A, PIK3CD, ZFC3H1, CRP, FRMD4B, SNRNP70, TAF2, EYS, AGRP, LPCAT4, SCG2, ADGRG4, SHB, POM121, POFUT4, FIGNL2, ULK1, CYTL1, AHNAK, GLYCTK, KIRREL2, LAMA4, ZNF534, RUBCNL, BLTP1, GDF6, MAGEB6, USH1G, TMC3, IFT81, EXOC6B, SLC41A3, C5, NECTIN2, OGDHL, MGA, SLC6A20, MTCL2, DERA, DNAH9, OR11L1, OPCML, ACSF3, CNTN5, HECTD1, PARM1, TASOR2, PRR3, ANKRD28, TSNARE1, VWF, FBN3, AFF1, WDR86, CUBN, FRYL, METTL13, ANGPT1, ZC3H7A, NUP62, MADD, STRN3, CILP, HPDL, CCNP, SLC3A1, NCAM2, AXDND1, TRIM22, CPEB4

Column: 13059_2014_436_MOESM1_ESM.xlsx-Table_S3-Unnamed_1
Genes (86): KAZN, C16orf95, PRR32, POTEA, EFHB, NSUN6, SPECC1, LRRN1, CHORDC1, WNK3, SSTR1, ACOT8, TPTE, TERT, OR4C46, ADGRL3, AUTS2, OR52B2, SORCS1, CNGB1, YWHAQ, LIAT1, DBX1, CTLA4, GOT2, DARS2, RNF44, GTF3C6, ALG10, KAT5, BICD1, MOXD1, EIF4B, EPHA3, CDH4, CYTIP, OR7A10, LMX1A, TMEM255B, SH2D1A, ZNF716, FBXL17, TRABD2A, MRM2, CYP20A1, SLC30A5, OBI1, DCLK3, NR5A1, FAAH2, ZXDA, BMP4, LRATD2, ZNF91, SPIN4, PIK3R1, CWH43, C8orf34, CDC73, PCNX4, BTRC, TCHH, ADAM17, CAB39L, OTUD7A, SNX19, ANGPT1, ARHGAP4, CTNNA2, TPRG1, CASP12, GPAT4, P2RY1, USP26, SKIC3, UNC45B, EYS, ANO1, MTERF3, KPNA2, KIAA1586, HTATIP2, TNFSF4, CCNE1, PARG, TRIM48

Column: 13059_2014_436_MOESM1_ESM.xlsx-Table_S4-Unnamed_2
Genes (354): ARL4C, TDRD3, CNTN4, IFT88, SWT1, NFU1, CERS4, CASP12, AHSG, ART4, ECHDC2, RALYL, QTMAN, RYR2, NFE2L2, RNF126, RPL4, UBE2E2, IQSEC2, PIK3R1, IFTAP, TBL1XR1, ILF3, IGFBP2, CR1L, MAST4, FGA, ANK3, TBX3, USP28, FAM76B, SETD4, KNG1, GRB10, SETBP1, SGMS1, TRIM24, AP2B1, AK4, CSNK1A1, APOC3, TTR, WSB1, TAF7, G6PC2, PEX2, SOD2, ERLIN1, GDPD4, ADH1C, RTRAF, TP53BP2, LRRC8B, P2RY1, AFF3, PARP9, VASH1, C7, NUF2, AKAP6, LRATD2, FN1, RAPGEF2, TMEM108, HSD17B3, AMMECR1, FGF12, PALLD, CARD18, INSIG1, ALB, USP26, MOB2, FAM78B, LRRC28, GABRA4, CNBP, ACLY, JMJD1C, APOB, AGT, LGSN, PLA2G4A, NOX3, UNC13C, COL6A6, ZNF91, IRX3, TGFBR1, KCNU1, TRIQK, CD74, TMC1, SKIC3, CCDC59, SPATS2L, COG7, EEF2K, UNC5D, TSSK6, DYNC1I2, ASAP1, ABCC2, CD180, SPMIP9, FOCAD, TPD52L3, MYH9, NCOA5, SATB2, CHORDC1, RMI2, LRCH1, PRUNE2, POU3F2, MRPL33, C8orf34, FTCD, CIB2, ADD2, MLNR, C5, OBI1, ARB2A, MBD1, SERPINA1, SDC2, FER1L6, ZFP36L1, MRPS30, TM7SF3, CALM3, RBP4, HS6ST1, LUZP2, ADGRL4, LPIN2, IGFBP3, CYP20A1, COPA, NPSR1, CYLC2, SLIT2, PCDH18, CCNE1, CSPP1, ITIH1, MOCOS, RPP30, ZXDC, LRRFIP1, RNF44, RMP64, ABI3BP, FREM2, EBPL, FGB, VWA3B, R3HDM1, ATP6V1E1, UGGT2, BLTP1, RPRD2, HDLBP, CLIC5, OTOL1, SCG5, WNT7B, EFHB, TGIF2LY, CTNNA2, APOA2, AZGP1, GPAT4, CLU, AP1B1, LRRFIP2, CFAP210, PDS5B, NEDD4L, S100A16, CAMKMT, SPECC1, LRRTM4, FBP1, EEF2, SLITRK1, SYT1, AZI2, TMEM14C, SMIM21, SERTM1, TPRG1, TFAP2A, IGF2R, PBRM1, TERT, HTATIP2, TAFA4, RBFOX1, LRIG3, PRKCE, HSD17B6, PCOLCE, CARD11, PCSK2, KAT5, AFF4, SPANXN3, MYO3B, RPS6KC1, XTBD1, KAZN, GNAI1, NELL2, MTDH, ADH1B, HAPLN1, SYN3, CLPTM1L, NFIA, POT1, WDFY3, MAGI1, PRIM2, LPP, SOX9, PIBF1, AUTS2, TNFSF4, PRMT3, KIAA0232, CSMD3, KCNV1, B3GALNT2, CENPC, ALG1L2, PRR32, METTL2B, RIDA, ZNHIT1, CDC73, TM9SF1, BSN, LCORL, SND1, SHB, ALDOB, FASN, BNC2, FRK, CYP4A11, BMPER, PARD3B, ADGRL3, EEIG1, ATF5, OR14J1, ITIH2, SOX1, APOA1, C1S, FGG, SCN7A, VEGFC, SYNE2, ADAMTS12, MSRB1, USP45, SLITRK3, ERBB4, DACH1, FLRT2, SERPING1, CALR, ELP4, TFAP2D, TMX3, ATF7IP, EFNA5, CPNE4, OTUD7A, ACTL6A, PDE3A, CPS1, LCLAT1, DNER, LVRN, MATCAP2, GHSR, HDHD5, CDH10, PCDH7, UFM1, RABAC1, NACC2, KCNT2, GPR141, A1CF, PAH, ADGB, ASXL2, BBS9, NOVA1, GRM7, STXBP6, SLC10A1, IL1RAP, GC, DISP1, ASB3, ARID1B, CMTR1, AMBP, CYP2U1, FBXL14, CYP3A5, RALGPS1, MBNL3, CAB39L, ROBO1, GM2A, TRAPPC13, DEFB112, C3, NFAM1, SH3BP5, CPA5, WDR72, DCLK2, QKI, ANO3, PKN2, SDS, EPCAM, TMEM150C, DUSP26, GABRG2, TRAPPC9, ZNF771, KCND2, APOC1, SCD, AADAT, FHIT, CD28, HSPA8, SORBS1, KCNH1, ADAM10, MTRR, CDH4, NSUN3, ANO1

Column: 13059_2014_436_MOESM1_ESM.xlsx-Table_S5-Unnamed_5
Genes (293): PPARD, KCNMA1, FLI1, SPATA6L, MCM8, ABCB11, SETBP1, GPC5, CERS6, ELP3, CPLX4, RRM1, RYR2, INVS, CCDC146, LEF1, FDPS, ARNT, NUP214, CCDC73, NCK2, SLC25A25, LUC7L, EMILIN2, SPRED2, MUSK, TRPM3, AOPEP, ZNF257, ZCCHC2, NAALADL2, EEIG1, HNRNPL, PCNX2, SCP2, XKR4, EYS, ANKRD52, SLC43A3, CEP57, CHST4, PDGFD, TRAPPC8, STX1A, LAG3, ACSL1, SELENBP1, NINJ2, RPRD2, TTBK1, UPF2, MOB3B, AURKB, ALG13, ZC3H8, PSMD3, SBSPON, PRKCI, UPP2, TTN, LRRC14B, DAB2IP, ZFAND2A, ASZ1, CPS1, MRGPRF, EML3, ZNF431, PKHD1, ABCC12, PCSK5, CEP72, ZNF704, SRD5A1, SYBU, DYNAP, NPAS3, WIPI1, TRAF3, KLHL14, EFCAB11, ADAMTS16, XKR5, TEP1, RASL12, NUGGC, FHIT, SLC2A9, TLE1, EFNB2, ZNF618, SLC12A7, TERT, METTL15, ANO3, CAMK2G, FARSA, TMEM67, PIKFYVE, SDC4, SORBS3, ZDHHC11, DYNC2H1, DGKG, SLC9A3, AHRR, TDRD3, AMOTL1, KLHL20, TEF, PPARG, ELAPOR1, PLXNA3, CA10, ST6GALNAC4, TENM1, FGF19, DUSP1, SLC7A13, SLC6A19, NDST1, ADH1C, NFIC, IFTAP, MINPP1, TENM4, CTNND2, COL4A1, FAM120A, CTNNB1, NKD2, SERPINA4, CHSY1, C1R, SMOC2, RORB, GYS2, LUZP2, ST8SIA2, CHORDC1, SMC5, PAPPA2, FXYD3, ARMC2, DGKB, CCND1, SRGAP1, NRXN1, NDUFAF7, SLC26A8, TTPA, PEG10, NELL1, ERP27, COL27A1, LRATD2, MINK1, DENND2B, UNC5D, DCST2, SAP130, CEP104, TRIT1, MOB2, NAV2, PLEKHH2, COL4A2, PIK3C2B, TSPAN14, GALNT18, DHX16, CPNE6, UBR5, LRP1B, SLC38A3, TRIM6, MAST3, MROH8, PLBD2, LANCL1, HDGFL2, C8orf34, KALRN, PHF3, SLC25A45, RBFOX1, ABCC4, ZNF510, CDC14A, GBE1, RGL3, YWHAG, KDM6A, ITPR1, MYOM3, ALPK2, CIBAR1, ASTN2, STS, CNTN4, HIBADH, STAG1, HELZ, CHD2, MCTP2, PTPRK, CNTN5, PSAT1, SDHA, LYRM4, PIK3R2, PACS1, GALT, IRS2, SCD5, VARS1, HGD, VPS13B, FRK, PSMA1, SPTBN2, C1S, DCDC1, ARSB, NCEH1, TCF12, PLA1A, WWOX, MYBL1, SYT17, ACSL3, ADGRV1, ANKS1A, ICE1, ROBO1, NOL4L, CCDC85C, WDR90, STRA8, KDM2A, ANO1, WDR31, AFF1, ENSA, MACIR, IL7, PLRG1, GALNT12, ERC1, ATAD5, NUBPL, ZHX3, LDHAL6A, SPRYD4, ZMYND8, KIAA1549, OR6Q1, PAX8, PDE2A, PTPRG, NUP98, DAOA, FAM219A, MYO16, SLC30A10, SLC2A13, TBC1D23, STAB1, MTOR, CABP4, SCAP, RAB11FIP3, KLB, PDE4C, NALF1, BMAL2, ADCY2, WDR7, SHANK2, RNF115, RHOA, SERGEF, RDX, C8A, MAPK14, AGPAT5, CACNA2D2, MGST2, ZBTB7A, DDB1, RAP1B, DDX19B, LARS2

Column: 13059_2014_436_MOESM1_ESM.xlsx-Table_S5-Unnamed_10
Genes (316): C1RL, ANKRD24, STK36, GLYATL2, LDHB, ZNF704, PC, ABCB1, VPS26B, SYT17, JAG1, PITPNM1, IL1RAPL1, NME1-NME2, PTPRK, G6PD, EFCAB11, ABCA10, CCDC117, PEG10, SLC22A7, SOX6, DGKG, CARS2, CHORDC1, CLPTM1, ST3GAL1, MDM4, SLC43A2, FOXRED1, DYNAP, CTNND1, BTBD18, NRXN1, TRPC5, MTHFD1, PTPRF, BRD3, RIMS2, ODAD3, FBRSL1, UNC5D, RASAL2, PGR, NINJ2, ZMAT4, CDC16, TREH, ZHX1, ELFN2, URM1, ADGRG7, EFNB2, L2HGDH, NR1I3, CDC42BPB, GUCY1A2, OPCML, MAST3, CHRM4, TPRN, MEF2A, CLTC, MED27, CNTN4, HMOX1, UPF2, TNFSF13B, PKHD1, KCNK17, SETBP1, CDC14A, SBF2, SUGP2, XKR7, ASIC2, RAB11FIP3, PTPRJ, RGS6, CABP4, WDR7, RBFOX1, TRIM69, CHD6, ABCC4, GPT2, ADGRV1, IGF1R, DGAT2, RPS5, UROC1, CERS6, AFF1, RPS6KA4, POLA2, PACS1, AMOTL1, PHF3, RXRA, TMEM67, KCNJ12, IRS2, CS, DRC11, CIBAR1, CPS1, PRUNE2, NCAPD3, MAGI1, HHIPL1, LRATD2, XKR4, SYBU, DMGDH, MYBL1, TBC1D23, PRKD3, ZBTB16, MACIR, PDE4C, NR6A1, CDO1, PEDS1, TIGD3, CLSTN3, NFIC, EXOC3L2, NRSN2, POMT1, ELP4, RFTN1, KDM6A, SUCLG2, SH2D6, STAT2, LRP1B, RAP1B, CTNNB1, DOCK3, AXIN1, RASGRP2, DTX4, LIMD1, MED18, SLC1A2, CACNA1D, ARHGAP42, TEX19, GARNL3, ARMC2, LONP2, POR, UBIAD1, OGFOD1, NIBAN2, ALPK2, TEP1, CA10, PILRB, RNF11, ZCCHC2, ATXN2, FGF4, DCST2, ATM, ASTN2, FLAD1, SERPING1, VWA5A, SARS2, ADAMTS16, NAALADL2, CLDN11, SCD5, LYRM4, CORO7, ABCC11, INHBC, ABCG8, PHLPP2, RABL3, DAB2IP, PTPN1, RTTN, NUBPL, CTNND2, ZNF257, TTN, ICE1, RTN4RL2, RASSF4, FAM120A, CUL5, VSTM2B, DTL, SLC25A25, NT5DC1, MVB12B, DENND2B, RALYL, RCL1, TTC17, WNT5B, MYOM3, PPP6R3, FDPS, CNTN5, NRL, BCAM, ANK1, MYO16, NR1D1, ROBO1, STUB1, PLEKHA6, SBSPON, SLC2A13, GRB10, COL4A2, ADAMTSL4, SAP130, SETX, CEP104, SCN2A, DLG2, ARGLU1, SLC12A9, B3GAT1, MYEOV, CCNE1, GPC5, NFIA, CAAP1, ITPR1, FXYD1, RHBDF1, FGF19, VIL1, PICK1, ARHGEF7, CAMSAP3, RRAD, BOP1, ZKSCAN1, NEDD4L, WWOX, ARRB1, CYP4X1, AURKB, MTCH2, KLHL20, CDC37L1, RARS2, UPP2, NALF1, ALKBH8, BRPF3, SLC1A1, COMP, DDI1, LRRC28, GCOM1, PDE2A, MRPS28, LRRK1, TSPAN14, HARS1, VPS13B, FAM135B, TARS3, ADAMTS17, PCDH9, SMYD4, ARID3A, SEC61A1, ELL2, CD160, SPTBN2, MOB3B, ST8SIA2, STAB1, TXNDC16, ERC1, CEACAM20, TNXB, DHX57, ERBB3, DCTPP1, PAPPA2, ELP3, ELAPOR1, PAPPA, GPC6, SORBS2, KIAA1549, THADA, SDSL, PPFIBP1, SPAG9, CSDC2, GRIN3B, VHL, ITGB5, GABBR2, PTPRT, MROH8, CCND1, PDS5A, TUBB, NFIX, TBC1D10B, NPAS3, DPP9, ASCC2, FHIT, PPARG

Column: 13059_2014_436_MOESM1_ESM.xlsx-Table_S6-Unnamed_5
Genes (45): TEF, SRRM3, CEACAM16, TTBK1, RGL3, LTO1, PLBD2, CLTC, PPARD, ARSB, LARS2, CHSY1, PLEKHH2, PACS1, IL7, SPEG, SMOC2, GPC5, ACSM2B, EYS, NUMB, EFNB2, DUSP12, STX1A, VARS1, HGD, ZC3H8, DYNLRB1, EML3, VTA1, GPAM, LUC7L, ZHX3, HNRNPL, FXYD3, DDX19B, TTC23, PEPD, SEMA3F, CAMK2B, MAPK14, EEF1G, WDR90, PAX8, MSL2

Column: 13059_2014_436_MOESM1_ESM.xlsx-Table_S6-Unnamed_10
Genes (45): SLC22A7, SARS2, ADGRG6, VSTM2B, PPP6R3, VMP1, MRPS28, PTPN1, MTCH2, STAG1, LIMD1, GPC6, ASCC2, LRRC28, SLC1A1, ARID3A, MAP1LC3A, NEDD4L, AXIN1, TRIB3, ACSM1, CHD6, SLC25A25, CSDC2, ATF6, GNAT1, BRPF3, RABL3, STK36, ATXN2, ABCG8, DMGDH, SNED1, BRAP, TNXB, RARS2, STUB1, ODAD3, ARGLU1, MIDEAS, FGF19, FXYD1, ABCA7, TRIM69, SDSL
